Paper: PMC6303322
Source: Rummagene, which extracts columns of genes from supplementary tables. Genes are given as human symbols even where the study used another organism, and not in the table's order.

Column: 41467_2018_7901_MOESM10_ESM.xlsx-Screening_data-Unnamed_1; 41467_2018_7901_MOESM10_ESM.xlsx-Gene_analysis_Selumetinib-Gene_Symbol; 41467_2018_7901_MOESM10_ESM.xlsx-Gene_analysis_Trametinib-Gene_Symbol
Caption: of the primary screen with either the ORF or CRISPRa library, as well as 33**7**  Supplementary Data 7
Genes (523): FAM217A, LYRM1, CA8, CHMP4A, SUCLG1, BMP3, TEX19, IFNG, DGUOK, CBFA2T2, PRR14L, KRTAP10-9, GK5, LITAF, TOB1, PDE10A, MARK4, FABP7, PLCL1, NEK11, POLD3, RPS20, MYRIP, MAPK3, GALNT5, DPF3, CHAD, CD93, SATB2, GEMIN8, FBXO3, YAP1, RPS19BP1, DHRS2, TMEM259, ZNF354C, ICAM3, GGT5, CD302, PAK1IP1, NXNL1, LIN28A, BTNL3, NME1-NME2, IRX2, NFE2L3, ALK, FRK, KLK10, TLCD3A, LNP1, DCK, EZHIP, ZDHHC6, NAPG, AGO2, MRGPRX2, RBFOX2, TNNC1, EIF3K, MDM4, ALG13, STK32C, KIF14, ERGIC1, INSR, UBE2T, ZBTB24, MAPK13, ENSA, SPARC, RSU1, GPR35, OAZ1, SNRPG, TRAF4, GPR61, PDGFRB, DCUN1D1, LCE3D, LPAR3, NXNL2, CLIC5, ALDH1L2, S100A11, LCE4A, GATA1, CRYBA4, TRDN, ZNF266, BCOR, IGF2BP2, NAA10, SLC34A1, RPS18, STMN3, RNF10, MEGF10, BMP1, WDR83OS, MAP2K6, VDAC2, LSM10, ZRANB2, RASGRP3, COCH, PRKCE, HEATR1, IFT22, SPMIP8, BMS1, TMEM52B, CHRNB2, POLR1H, SEMA3E, FXN, ABCG2, CUL1, CSHL1, NTN5, CCND3, CD6, BCAS4, NR2F1, STUB1, BCL2L13, KCTD16, SPATA31E1, LARP4, KRIT1, SPINK4, WRAP53, MC3R, BEND6, ZNF705D, SLC7A11, RUFY2, PDE3B, FFAR2, RHBDD2, NDUFB2, UBL4B, MAP10, PRKCH, SGCD, MAGEB2, NNMT, SMPD4, PCSK5, TMPRSS13, TKT, NFE2L2, PSMG1, DEK, STK35, HCAR2, EPB41L2, ACTRT2, SSBP4, OSTN, PLAUR, BTRC, EBF3, ICAM1, CSAD, PPP4R2, SYT6, RABL2A, NFIB, QRICH1, EXD1, RPS6KA6, VMP1, ARB2A, COPE, RTN1, ADPRH, GLMN, TXNDC11, GBA1, TRIM74, WNT4, DCAKD, KCNS3, GNB1L, P2RY10, NARF, ADAMTS12, DDIAS, AXL, RAMP3, NT5DC3, AHCYL2, HAND2, EIF5B, PLXNA3, TNFRSF6B, NFATC3, PTDSS1, LIN28B, ATP6V0D2, TNNT2, FOXR1, RBMS3, BCAR3, EPC1, SP3, RAF1, ADAT2, TYRO3, EMC3, IDH3G, HNF4A, SPIC, CXCR1, GPR87, TRAF3IP3, ABCE1, SAMD4B, TAGLN, LRGUK, APLP1, RYK, TMEM256, ZNF302, TNFSF10, CNN1, BDH1, PMPCA, ERC1, NAA50, CBS, SIX4, CLEC18A, CALY, RUNX3, KRTAP5-9, PCNA, FERMT3, PFKFB1, TOM1L2, KRAS, OR2B6, DDX47, ERICH5, ATAD1, CCND1, OR4D10, ELOVL1, DCAF7, SMARCA5, SCRN3, CT55, NEIL1, PDE7A, RBM46, EIF1AY, ZMYND19, G6PD, DYDC2, P2RY8, BRD3, THEM5, CD79B, RBM47, TMEM143, GATAD2A, PRKCG, SGSH, TFEB, PPARG, RASSF1, POLG2, PPP1R7, PSMC1, MYOD1, FSIP1, EIF3L, SERP1, SRBD1, EGFR, POLL, CYP1B1, POU5F1, TAF7, DAZAP1, DNAJC15, ZNF503, SPHK1, BDKRB2, KSR2, C8B, ADPRS, SYTL5, MTUS2, PPP1R26, SLC35F5, ITPKA, KIF25, EXOC3L4, CYBC1, NR4A1, LPAR4, CAP1, CCND2, PCMTD2, GPR132, ADGRG5, DHX8, LMNA, KSR1, OTX1, CNGA3, CNR2, GJA5, SUCNR1, OPRL1, SAMD4A, KIFC1, DES, SHF, SMARCAL1, DZANK1, ASCL4, DNMT3A, UFSP1, MS4A12, HAND1, CHRNA9, ABLIM2, WWTR1, TANK, ZNF287, GAA, ZNRF4, SYS1, CALCB, TRHR, CSF1R, STK40, NMRAL1, ZNF3, MMP15, PNLIP, ZCRB1, SMPX, PITX2, SDHD, CFAP46, FAM167A, MRPS33, GLP1R, MYF6, SRSF6, NPY, GOLGA7B, ZBTB10, CPNE2, TFB2M, AIMP2, SC5D, RGS18, KLHL11, BRIP1, CREB1, RHNO1, SIM2, PPM1K, PPIL1, GAS6, CHPT1, TKTL1, ARHGEF40, HTR1A, C1R, MEIS2, ZCCHC14, SPOCK3, CYP19A1, COXFA4, GCNT1, HRAS, DAXX, GSTCD, UPK1A, UBXN10, DDIT3, METTL25, SLC2A3, LHFPL3, LARP1B, MRGPRX4, ZNF112, NKAP, BDKRB1, BRAF, PDE4D, TMBIM4, PRKAB1, PITPNB, SH2D1A, MYL1, TPH1, PFDN2, HLA-F, TWF2, MCOLN1, ONECUT1, MYOG, UBE2O, ST8SIA4, NOA1, FA2H, RPA2, SAR1A, PIM1, TLE5, ARAF, MRGPRF, ADIPOR1, ABCB1, CTBP1, KRTAP12-1, CEP104, SIRAL2, RIPK4, CSNK1D, ZMYM3, MRPL9, UBALD1, PIH1D2, SQSTM1, RAB27A, ZDHHC13, TIPIN, ZNF384, HTR1B, PANK1, ZNF548, BCL6, IL5RA, RPS27A, LPAR1, RHOC, LEF1, ZNF521, YAF2, ABL1, XCR1, GPR84, CALD1, NRF1, MRPL12, SRSF3, GPR152, ANKRD53, RASSF5, NENF, ZNF213, MAIP1, STAM, BCHE, OR8H1, TLK1, NTRK2, TDRKH, DDX55, SEC13, NXT1, SPEF1, SMIM12, DMRT1, WLS, MAPKAPK2, TSSK4, SSBP2, NUDT11, FCHO2, NRAS, ELOVL7, CUL2, USP10, GPR155, POLE3, HASPIN, ZNF575, CTRC, HNF4G, AUNIP, OR2T2, MPP7, CCDC138, JPH4, OXLD1, TMEM179B, NPRL3, BEND3, DNAH6, GLRA2, TIGD7, PDE3A, ERBB2, FAAH2, ZNF821, CYP3A5, SPOCK1, MEP1A, G2E3, RXFP4, NECAP1, ZNF569, GPR20, FBXW7, DTWD2, ESM1, ANPEP, SHOC2, ASCC2, NOL10, ADGRB2, HLA-DQA1, RMDN2, GCKR

Column: 41467_2018_7901_MOESM9_ESM.xlsx-Screening_Data_dCas9-VP64-Unnamed_1; 41467_2018_7901_MOESM9_ESM.xlsx-Screening_Data_dCas9-only-Unnamed_1; 41467_2018_7901_MOESM9_ESM.xlsx-Gene_analysis-Gene
Caption: EGFR (Fig. 5e), whose activation has previously been identified as a mediator of vemurafenib resistance55,5**6**  Supplementary Data 6
Genes (665): SPHKAP, SPTBN2, PSME1, ADAMTS6, GOLGA7B, NMD3, CYB561, ASL, STIM2, CKB, F10, MTMR12, ITFG2, CALHM2, MTIF3, COX17, PAX9, SOX6, ANXA1, MTUS2, TSPEAR, GBP1, GNRH2, ZNHIT1, AWAT2, FAM167A, CDK5RAP3, EVI2B, HDAC3, SZT2, RAN, PRDM16, CBLN2, SIRPB1, HHIPL1, SERPINA3, KRTAP22-1, CUX2, TENT2, PCSK9, SMC5, BCAR3, RPL21, DNHD1, APOA4, KAT5, KRTAP5-9, BPIFB6, CDH20, TMPRSS2, ZHX3, GART, FNBP1, ASPSCR1, EGFR, MRPS24, FKBP11, PKP2, TM7SF2, ZNF177, PHAX, OR8B12, SCN8A, DBF4, DMTF1, MTCH1, ZNF551, STYX, ABCB4, TFCP2L1, HCN1, SAMD12, SENP1, MRPL35, MRPS23, OR51B5, NT5C1A, FOXG1, SLC35D2, SFTPC, URM1, HES7, RASGRF2, SLC36A1, TMPRSS12, ADAM30, ARHGEF1, GRHPR, ULK1, LRRN2, CDC37, C11orf98, H3-4, EBF3, OR5C1, TREH, CLEC1B, KRTAP10-12, PIGF, KIF1A, PRMT1, EMC3, INTS2, CNDP1, OGN, SMTN, SH3BGRL2, RAB26, ACTL6B, SYNDIG1, COXFA4, SLC25A2, PCDH7, EBLN2, DUSP28, ARHGEF38, TBR1, IL1A, HACE1, ACIN1, BHLHE40, EBF2, SLC39A13, ACBD7, PACSIN2, CPLANE2, OR8D1, AGMAT, SNORC, LRRC3, BACH1, CALB1, TMEM67, TENT5D, PPIE, KATNAL2, NRF1, ATMIN, TPM1, TTC29, P2RY8, ERI1, TMEM44, VPS37B, SHPRH, EVPL, PAPSS1, SSTR5, TRNP1, TLR4, NFATC1, GNL2, FOXF1, STX16, NAA20, CLDN14, PCDHGA12, GTF3C6, BRICD5, TULP4, TEKTL1, AMT, KLHL33, MAFG, WFDC9, PPDPFL, ANO1, TNP1, HECTD1, RGS5, AMELX, SLC39A5, ARPIN, SPACA7, MGA, FAM120C, PTPRU, EMC8, FAM114A2, CBX7, TMEM88, KCNF1, PACRGL, CXCL5, PCDH15, CCNA1, ATP8B1, BEND4, ITGAD, VPS26C, MPC1, GRIPAP1, RPS24, ZNF34, GALNT4, LPAR5, AIP, SMIM23, ZNF677, CLEC18B, ZNF292, CACNA1S, SLC39A2, CRYAB, RUNX3, PLEKHM1, SIAE, ARL6IP5, FUT1, TTLL7, ELOA, DCTPP1, RUNX2, TAGLN3, KRTAP21-3, LIPT1, INAFM1, GABRG1, TSC2, CLDN34, TM2D1, SPATA7, KRT33B, VEGFB, ISLR, POP7, PRPS1, SERHL2, ITPR2, OXA1L, CACNG3, PIANP, RB1CC1, LRCH2, BRS3, KCTD11, SMIM2, AZGP1, RIPK3, FBXW8, MS4A2, PAWR, TAB2, GPR3, TAF1L, IRX5, B4GALNT1, CWC25, TMC5, PP2D1, CADM2, LIN52, PUM2, CENPF, HMGB1, SNRK, BRAT1, CHMP4B, MEIS2, PKN2, ADSS1, MESP2, AHCYL1, IDH1, OAS2, FOXO4, MPC2, PRKCE, TNS1, GLIS3, ARCN1, ERMP1, ZDHHC21, MVK, KIDINS220, POMC, MIS12, CRB2, USP17L2, GPR158, APOC1, CAMLG, TMEM156, NEIL2, ZFAT, OBSL1, CEP128, FAM13B, SCAMP3, BECN1, ELAPOR2, TMEM230, CDK3, NTSR2, SLC22A12, GBA1, ZSCAN26, NEMP1, CD74, MRRF, CNKSR1, DHX36, CALD1, GABRB1, ZCCHC14, SHROOM1, DTWD2, STX1B, TRAM1, MYOT, ELOVL7, CCN4, SLC16A2, OR7G3, NTN5, CTSZ, LGALS3BP, SLC17A9, GALNT9, CXCL6, AKAP8L, DEPDC1B, SLC4A3, OR1D2, PSMA6, SOX13, INO80D, EMILIN2, EFEMP2, ALDOA, PIPOX, ZSCAN31, MCRIP2, ALX1, NPLOC4, ANKK1, ZNF630, SULT4A1, AXDND1, FKBP3, AURKC, BDKRB2, HELT, NFYB, ZNF433, TAS1R2, PAOX, PTCH2, IKBIP, SAXO6, C2CD5, FAM221A, FGFR1, ZUP1, NEFH, TRIM14, TRIM24, DPYSL4, YIPF6, VPS11, WT1, ALX4, BOD1L1, ZBED3, NDUFS7, TRIM49D2, SLC5A11, HABP2, SAMD13, FKTN, ICAM1, ZNF552, HNF4A, CTAGE8, PGRMC1, RIC1, RNF125, SH2D2A, DEFB136, TPRX1, LHPP, AMN, FAM76A, STXBP1, NDUFAF5, BCKDHB, TMLHE, VRK3, TTLL12, LIN7B, CD164, PENK, FOXA2, MRGPRX2, OPRPN, PIGN, ZNF286A, SYPL2, MYL4, TOM1L1, H2BC18, LPAR1, ARID1A, CNTN3, FXYD5, FAM47C, AP1S2, KRTAP12-3, ARSK, MOK, SPATA16, FGFR2, LRRC56, TMEM161B, PCDHAC2, CDC23, ZNF528, GARIN5A, PAX2, ZNF669, GSR, BCL2L10, WIPF1, MB, ARID4B, CHRNB1, ANKRD33B, ZNF564, ZFP30, ALPP, FCGRT, PAF1, ASAP1, SSU72, NIBAN2, IQSEC2, ZMYND8, TNRC6C, MDM4, CLDND2, ZNF316, FKBP1A, SLIRP, UNC93A, CSE1L, VPREB3, CAV1, HOXD4, PPP2R3B, ITGB3, DNAJC17, BIRC7, MRGPRX4, LMLN, SLC9C1, TMEM229A, KRT222, BBS5, C2orf15, CEP135, EMID1, OTC, IL4, CNBD2, ZNF705A, TLR5, FASTKD4, RAB40A, SLC22A23, PPP1R17, MAP3K11, ANKRD44, ZMAT5, EPB41L4B, ZNF792, CMTM3, TMPRSS6, CLTRN, HOXD10, RPL37, RPP21, KAT2B, HCRT, FGD1, DNASE2B, ACYP2, EXO5, MECOM, ZNF547, GABRA5, SEPSECS, CCDC73, FERMT2, LCAT, STARD5, TAF12, WFDC2, TCAIM, ADAM8, PAICS, ITGA9, GLCE, GPT, VPS39, TSEN34, GLRA3, FOXF2, ITGB5, CGNL1, SFRP4, GIGYF2, KDM5C, WFDC12, ZNF117, LPAR4, STARD8, ARHGEF12, CNNM3, USP26, MTR, NOS2, RPGRIP1, HNRNPA0, STUB1, LENG8, MCF2, ABHD1, SLC7A11, COL16A1, FOXL2, C11orf86, FOXI3, ARHGAP28, RHAG, BLTP2, CALML4, RAD23B, SCN1B, RAD52, ANKRD24, GSTA5, PCGF2, FRRS1L, SPATA31D3, DDX17, PTP4A3, ITIH5, LRRTM4, CDKN2B, BANF2, PNLIP, SMIM20, TYROBP, TBC1D15, BANF1, MAP4K5, LGALS16, FZD6, GPR35, DLG3, LRRC37B, H3C3, HAND2, IPO8, ATF7IP, HTR2A, PYROXD1, PFKL, ZNF665, TTLL11, MOCOS, SDCCAG8, EOMES, MATN4, RPL10A, TMCC2, PSMB5, ECHDC1, TMEM120B, CELA2B, TMA16, CAMKK1, HLA-B, DYNC1LI1, EVC, SMPD1, ZNF197, WWTR1, SPINT1, TNNC1, MMP8, NSMCE1, GET1, HS3ST3B1, SPATA31D1, LURAP1, TNFAIP2, DACH1, PGAP6, CXCL1, LRRCC1, LIN54, TIGIT, PLRG1, CFAP144, RPS16, STRC, MSH4, DUSP11, TMEM63C, SESN1, ONECUT3, CDC50A, RIOK2, HYAL1, DEXI, PARVG, FAT4, ZFX, AGPAT1, PHB2, CLDN22, WDR5B, NPPC, TFAP2C, F2R, OR2V2, KCNJ4, PKD1L1, ADAM17, INSL5, MSTO1, XDH, RTF2, RBPJL, CD320, CARD11, PANK4, IRS2, MPL, RPS7, CDC25B, DCUN1D5, BRCC3, ZNF558, PEX26, PPP1R1A, CXCL3, C1QTNF9, TTC7A, DCSTAMP, TAF4B, SGSM2, NEIL1, C6orf47, GAD2, MAP3K20, KCNJ9, TAF1C, RPEL1, CYP2J2, SH2D3C, RIT1, TSC22D1, DEAF1

Column: 41467_2018_7901_MOESM7_ESM.xlsx-Lupus_KEGG_Gene_Set-Supplementary_Data_4_Annotation_of_histone_gene_depletion_and_copy_number
Caption: assessed by CRISPRko but not by CRISPRi in both A375 and HT29 cells (Fig. **4**)  Supplementary Data 4
Genes (121): H2AJ, MACROH2A1, H2AC7, H4C12, H3C12, C9, IL10, FCGR3A, HLA-DQA1, GRIN2A, HLA-DQB1, H2AC12, C1QA, CD86, H2BC12, SSB, H4C9, HLA-DPA1, C8B, C1QB, HLA-DQA2, H3C1, H3C3, H4C8, H2AC20, H3C11, H3C14, H2BC21, H2AC16, C8A, H3-3B, SNRPD1, H4C2, HLA-DMB, FCGR3B, H4C6, H3-4, H4C5, H2AZ1, C2, H2BC14, H3-3A, H4C1, H2AB3, H4C13, H2AC14, H4C7, H2BC9, H2BC26, CD80, H2BC17, H2BC11, MACROH2A2, H2AC4, FCGR2B, CD40, H2AZ2, H2BC15, GRIN2B, ACTN4, CTSG, H2BW2, H2AC18, H2AX, H4C14, H2BC5, CD28, C1S, HLA-DOB, ELANE, H2AC15, ACTN1, H2BC1, H2AC8, H3C4, H4C11, H2BC18, H4C4, HLA-DRB1, H2AC13, FCGR2A, C1QC, H2AC25, HLA-DRB5, H3C7, H3C10, ACTN2, H2AB2, H2AC11, ACTN3, C5, H2AC17, C7, IFNG, C3, H2BW1, H2AC1, H4C3, TNF, HLA-DRA, H3-5, TRIM21, H4C16, FCGR1A, H2BC13, H2AC6, HLA-DMA, SNRPD3, H2AC21, H3C6, SNRPB, C6, H3C13, CD40LG, C8G, RO60, H3C8, H2BC3, HLA-DPB1, HLA-DOA, C4A

Column: 41467_2018_7901_MOESM7_ESM.xlsx-Histone_gene_set-HIST1H1A
Caption: assessed by CRISPRko but not by CRISPRi in both A375 and HT29 cells (Fig. **4**)  Supplementary Data 4
Genes (84): H1-10, H2BC13, H3-5, H4C5, H4C12, H2AC16, H3C6, H3C7, H1-7, H1-2, H3C14, H4C9, H1-8, H2BC12, H4C14, H4C3, H3C15, H1-0, H2BC3, H3C12, H4C1, H3C3, H1-3, H3C2, H3C4, H2BC18, H2AJ, H2AC6, H2BW1, H4C16, H3-4, MACROH2A1, H2AC13, H2AC15, H2AC14, H2AC12, H2AC1, H3-3B, H1-4, H3-3A, MACROH2A2, H2AC11, H2AC25, H2AC8, H2AX, H2BC9, H2AC18, H2BC11, H2AC20, H4C8, H4C7, H2AC17, H2BC12L, H2BC5, H4C13, H3C11, H1-6, H2BC26, H2AC7, H2BW2, H3C13, H2AC19, H2BC21, H3C10, H2AZ2, H3-7, H4C6, H3C8, H2AB3, H1-5, H2BC17, H2AB2, H3C1, H2AC21, H4C11, H2BC14, H4C15, H2AB1, H2AZ1, H2BC15, H2AC4, H4C2, H2BC1, H4C4
